Paper: PMC12399401
Source: Rummagene, which extracts columns of genes from supplementary tables. Genes are given as human symbols even where the study used another organism, and not in the table's order.

Column: fimmu-16-1618424.nxml-Table_1-E3_ubiquitin_ligases
Genes (7): AREL1 BARD1 LMO7 NEDD4L RNF111 STUB1 TRIM2
